Paper: PMC3225379
Gene lists read by software from the paper's tables and supplementary files (Rummagene). Names were converted to human gene symbols, whatever the organism studied; row order is not kept.

Column: 1471-2105-12-420-S2.DOCX-0-Gene
Caption: that they can be grouped into three categories: (1) No negated relation (31 sentences), (**2**)  Additional file 2Ambiguous negated association between the gene and disease. This file lists the false positive associations caused because the negated association between the gene and disease was ambiguous  Click here for file
Genes (11): RELN UBE3A SLC6A4 MECP2 OXTR NLGN3 NRXN1 MET CNTNAP2 PTEN GABRB3

Column: 1471-2105-12-420-S1.DOCX-0-Gene
Caption: 85 false positive sentences and found that they can be grouped into three categories: (**1**)  Additional file 1No negated relation between gene and disease. This file lists the false positive associations caused because a negated association did not exist between the gene and disease  Click here for file
Genes (12): SLC25A12 NLGN4X RELN SLC6A4 NLGN3 FMR1 OXTR TSC2 MECP2 PTEN SHANK3 UBE3A

Column: 1471-2105-12-420.nxml--Gene
Caption: of 26 autism-related genes (Table 2), 8 out of 10 Alzheimer's disease-related genes (Table **3**)  Negated sentences for Alzheimer's diseaseACECH25HCST3GAB2MAPTPRNPSORL1TF
Genes (8): ACE PRNP SORL1 CH25H TF MAPT GAB2 CST3
